Paper: PMC11963255
Gene lists read by software from the paper's tables and supplementary files (Rummagene). Names were converted to human gene symbols, whatever the organism studied; row order is not kept.

Column: v1.xml-Table_1-Affected_protein
Genes (15): NKAP, SRRM2, RBM8A, RBM10, SF3B4, HNRNPDL, FLNA, LUC7L2, SRRM1, CDK13, DDX23, SON, TRA2A, RBM39, ZC3H14
